Paper: PMC11241303
Source: Rummagene, which extracts columns of genes from supplementary tables. Genes are given as human symbols even where the study used another organism, and not in the table's order.

Column: ijms-25-06931.nxml-Table_1-TaqMan_Probes
Genes (10): ACTB, CASP3, CASP7, CIDEB, GADD45G, GAPDH, NOS1, NOS2, NOS3, TP53I3
